Paper: PMC11551470
Gene lists read by software from the paper's tables and supplementary files (Rummagene). Names were converted to human gene symbols, whatever the organism studied; row order is not kept.

Column: mmc2.xlsx-Supplementary_Table_1-ENSEMBL
Genes (116): BOD1, SPAG1, RAB11FIP3, PPT1, HIC1, C16orf54, WDFY2, MAFK, SPRYD7, DLG5, HS3ST3B1, EPS8, MEST, TADA2B, SH3PXD2A, SLC15A4, ZNF865, ELOVL6, SELL, PLCL2, CRPPA, CFAP45, ST3GAL6, DAD1, KLHL18, DHX57, PI4K2B, FGD4, TRAF4, CTSW, IGHMBP2, TP53I11, ZNF555, TMED9, ARRDC3, TMC8, TIE1, SMTN, HYPK, AZU1, CDKN1C, MCAT, DNAJC15, CLEC7A, RGS1, MXD1, SLC30A1, TRIM16, ASPSCR1, ELOVL5, FARP2, ZNF714, ZNF469, TRPV2, HMG20B, MAGED1, IGFBP2, EOLA1, KBTBD11, LIPA, NAGLU, KCTD9, HYLS1, SPRY2, FCHO2, DEPDC7, NR1D2, DUSP7, TVP23C, SNX33, SPNS3, SLC35A2, ZNF506, PRKCB, ZNF440, INTS6, KLF11, ERF, SMPD2, CNN2, LOC102724159, HLX, PRRG4, H2BC3, RBM38, CA14, TMEM70, KSR1, RPGR, USP13, NR4A2, H4C6, PDE7A, HIVEP3, ABL2, ATP23, DSTN, RHPN1, CEP68, HSPB1, ULK4, RAB6B, RDX, RUNX2, HLA-DQB1, ABHD4, MAPKBP1, FXYD5, UQCC6, LATS2, PTCD1, DUSP5, ADGRE5, MFNG, AGPAT1, RFTN1

Column: mmc2.xlsx-Supplementary_Table_1-SYMBOL
Genes (117): TRIM16, KLHL18, ULK4, LOC102724159, RPGR, ERF, CEP68, ELOVL5, AZU1, HSPB1, HLA-DQB1, MAFK, DHX57, KBTBD11, RGS1, SPNS3, TVP23C, PPT1, IGHMBP2, SPRY2, CA14, HS3ST3B1, DUSP5, CLEC7A, PDE7A, TMEM70, SPAG1, PRRG4, USP13, PTCD1, HYPK, KLF11, ATP23, RFTN1, DUSP7, RUNX2, INTS6, SPRYD7, SH3PXD2A, FXYD5, EPS8, TMED9, HYLS1, TMC8, SLC35A2, TADA2B, SMPD2, EOLA1, SNX33, RAB6B, DLG5, RDX, UQCC6, CTSW, DNAJC15, FCHO2, ABL2, ZNF865, IGFBP2, ARRDC3, DSTN, H2BC3, MEST, ZNF440, PLCL2, FARP2, WDFY2, ZNF506, ELOVL6, CDKN1C, HIC1, MCAT, MAGED1, ZNF469, DEPDC7, MAPKBP1, RAB11FIP3, NR1D2, LATS2, TRPV2, SELL, ADGRE5, DAD1, RBM38, CFAP45, BOD1, NR4A2, NAGLU, LIPA, TIE1, HLX, KSR1, ZNF714, MXD1, HMG20B, NUP50, TRAF4, H4C6, PRKCB, MFNG, ASPSCR1, TP53I11, SMTN, ZNF555, KCTD9, C16orf54, SLC30A1, ST3GAL6, HIVEP3, CRPPA, PI4K2B, FGD4, RHPN1, AGPAT1, SLC15A4, ABHD4, CNN2

Column: mmc3.xlsx-Supplementary_Table_2-ENSEMBL; mmc3.xlsx-Supplementary_Table_2-SYMBOL
Genes (124): ZBED3, TIMM9, ZNF507, LSP1, GAR1, ERG28, MELTF, SLC12A4, KLF2, CST7, SEPHS2, DDX41, PPP1R16B, EOLA1, TSLIG3A, DUSP14, MYL5, H3-3B, REC8, PARP8, PGGHG, ZNF211, SERTAD2, RALA, MCRS1, MFHAS1, AGAP3, PTH2R, ZBTB2, GGA1, ALAS1, ARSA, IQGAP3, ESYT1, AKT1S1, MTERF2, SNX32, ZNF487, BANP, PML, WASF1, FAS, STAB1, FADS1, ENTPD7, IFFO2, NR1D2, ETV5, PHF23, FAF1, CDT1, MYRF, CFAP45, TSPAN33, DOCK4, PLCXD1, ZBTB18, DOCK5, UAP1, ENTPD4, ERVFRD-1, TNFSF9, C6orf120, SEC14L1, ARHGEF12, NEU1, LGALS3BP, SMARCA2, PSPH, TLE1, GZF1, SPRYD7, AP3S1, VSIG10, RRBP1, C17orf107, CEP85L, NDFIP1, PIM2, ACSL3, RRP12, F2R, MRPL41, TCP11L1, PKN3, TPSB2, SCRIB, ZNF713, CITED4, APLF, ZNF714, F13A1, IDS, CIAO2B, JUN, COL24A1, GCSAML, DUSP2, NCAPG2, CDYL2, LYSMD2, GFER, PRDM8, MFGE8, TSTD1, PNPO, LANCL2, RLIG1, MED31, NR4A1, GPR160, SAV1, CD4, LINS1, ACAT2, ZNF335, CDC14A, KLF11, LTK, RASA4, TIFA, HMGCS1, TIAM2, AGK

Column: mmc4.xlsx-Supplemental_Table_3-SYMBOL
Genes (39): PDE7A, CEP68, H4C6, EPS8, SLC15A4, ZNF506, ZNF555, USP13, ERF, NUP50, ABL2, RAB11FIP3, IGHMBP2, KCTD9, DUSP7, TRIM16, ELOVL6, RUNX2, RBM38, KSR1, ABHD4, TRAF4, SMPD2, TRPV2, CDKN1C, SLC35A2, HIVEP3, SNX33, HLA-DQB1, RDX, MFNG, ZNF865, ZNF440, PRKCB, ATP23, DHX57, CLEC7A, SMTN, FARP2

Column: mmc5.xlsx-Supplemental_Table_4-SYMBOL
Genes (36): FAS, AGK, AKT1S1, REC8, MRPL41, NR4A1, SMARCA2, ARSA, ZNF335, SAV1, DUSP14, MYL5, TSPAN33, SLC12A4, FADS1, ERG28, RRBP1, NDFIP1, STAB1, ZNF507, PLCXD1, FAF1, HMGCS1, PGGHG, CDC14A, PML, GGA1, PKN3, WASF1, LINS1, ZBTB2, F13A1, TCP11L1, PTH2R, RRP12, MED31

Column: mmc6.pdf-2-Bone_marrow_blasts
Genes (9): PTPN11, TET2, GATA2, SF3B1, IDH1, WT1, NPM1, DNMT3A, NRAS
